Paper: PMC6004299
Gene lists read by software from the paper's tables and supplementary files (Rummagene). Names were converted to human gene symbols, whatever the organism studied; row order is not kept.

Column: peerj-06-4942-s005.docx-0-Immune_system_related_genes
Caption: TREML3, indicating the essential roles of deregulated immune response in COAD progression and metastasis (**Table S3**)  Functional classification of the 12 genes  Click here for additional data file
Genes (11): TREML2, PGLYRP1, IGIP, NOG, RIMKLB, VIP, NKAIN4, FAM171B, PADI4, NCKIPSD, PTPRN
